Source: Rummagene, which extracts columns of genes from supplementary tables. Genes are given as human symbols even where the study used another organism, and not in the table's order.

Genes (14): PDHA1 DLD CDKN2A GLS FDX1 LIAS ATP7A LIPT1 DLAT ATP7B PDHB SLC31A1 MTF1 TBXT
Column: Table_1.xlsx-S1_WCH-uni-logistic-Unnamed_0; Table_1.xlsx-S3_GSE-uni-cox-Unnamed_0; Table_1.xlsx-S5_heterogeneity_test-validate-name
Caption: Click here for additional data file

Genes (7): FDX1 LIPT1 LIAS ATP7B CDKN2A DLD PDHB
Column: Table_1.xlsx-S4_GSE-multi-COX-Unnamed_0; Table_1.xlsx-S4_GSE-multi-COX-Characteristics
Caption: Click here for additional data file

Genes (15): PDHB CD4 CDKN2A SLC31A1 SLC25A5 DLD GLS PDHA1 ATP7A DLAT ATP7B LIAS MTF1 FDX1 LIPT1
Column: Table_1.xlsx-S5_heterogeneity_test-validate-id
Caption: Click here for additional data file

Paper: PMC10213626
